Paper: PMC4092865
Gene lists read by software from the paper's tables and supplementary files (Rummagene). Names were converted to human gene symbols, whatever the organism studied; row order is not kept.

Column: cells-03-00563-s001.xls-GeneNames-Approved_Symbol
Caption: ANPEP, SUCNR1, KLK1, TFF3, and NTS (the full names of genes are given in **Supplementary Information 1**)  Supplementary (XLS, 152 KB)  Click here for additional data file
Genes (374): A1CF, ADGRL4, AKT1, AKT1S1, AKT2, AKT3, AKTIP, ANGPT1, ANGPT2, ANGPT4, APOA1, APOA2, APOA4, APOA5, APOB, APOBEC1, APOBEC2, APOBEC3A, APOBEC3A_B, APOBEC3B, APOBEC3C, APOBEC3D, APOBEC3F, APOBEC3G, APOBEC3H, APOBEC4, APOC1, APOC2, APOC3, APOC4, APOD, APOE, APOF, APOH, APOL1, APOL2, APOL3, APOL4, APOL5, APOL6, APOLD1, APOM, APOO, APOOL, ARAF, AREG, ATF4, BABAM2, BCCIP, BCL2L11, BCL6, BCOR, BCORL1, BDNF, BRAF, BTC, CACNA1A, CACNA1B, CACNA1C, CACNA1D, CACNA1E, CACNA1F, CACNA1G, CACNA1H, CACNA1I, CACNA1S, CACNA2D1, CACNA2D2, CACNA2D3, CACNA2D4, CACNB1, CACNB2, CACNB3, CACNB4, CACNG1, CACNG2, CACNG3, CACNG4, CACNG5, CACNG6, CACNG7, CACNG8, CCBE1, CCNG2, CD19, CDKL1, CDKL2, CDKN1A, CDKN1B, CDKN2A, CDKN2AIP, CELSR1, CELSR2, CELSR3, CEP43, CHAD, CIZ1, CRELD1, CRELD2, CSF1, CSF1R, CSF3, CSF3R, CYP7A1, DNER, DUSP1, DUSP2, DUSP3, DUSP4, DUSP5, DUSP6, E2F1, EDIL3, EFEMP1, EFEMP2, EGF, EGFL6, EGFL7, EGFL8, EGFLAM, EGFR, ELK1, ELK3, ELK4, EOGT, EPHA2, EPO, EPOR, ERAS, ERBB2, ERBB3, ERBB4, EREG, FASLG, FGFR1, FGFR1OP2, FGFR2, FGFR3, FGFR4, FLT1, FLT4, FOS, FOSB, FOSL1, FOSL2, FOXO1, FOXO3, FOXO4, FYN, GAB1, GAB2, GAB3, GAB4, GABARAPL2, GAPT, GAREM1, GAREM2, GHR, GNA12, GNG12, GPX1, GPX2, GPX3, GPX4, GPX5, GPX6, GPX7, GRAP, GRAP2, GRAPL, GRB2, GSK3A, GSK3B, GSKIP, HBEGF, HEG1, HGF, HGFAC, HGS, HRAS, HSPA1A, HSPA1B, HSPB1, IFNAR1, IFNAR2, IGF1, IGF1R, IL1A, IL1B, IL1R1, IL1R2, IL2, IL2RA, IL2RB, IL2RG, IL3, IL3RA, IL4, IL4R, IL6, IL6R, IL7, IL7R, INS, INS-IGF2, INSR, IRS1, IRS2, ITGBL1, ITK, JAK1, JAK2, JAK3, JKAMP, JUN, JUNB, JUND, KDR, KIT, KITLG, KRAS, LAMA4, LAMB1, LAMB2, LAMB3, LAMB4, LAMC1, LAMC2, LAMC3, LRIG1, MAP2K1, MAP2K2, MAPK1, MAPK10, MAPK3, MAPK4, MAPK6, MAPK8, MAPK9, MAPT, MAX, MAZ, MEGF10, MEGF11, MEGF6, MEGF8, MEGF9, MET, MFGE8, MLH3, MOS, MRAS, MYC, MYCBP, MYCBP2, MYO18A, NAXE, NF1, NGFR, NIN, NRAS, NRG1, NRG2, NRG3, NRG4, NTF3, NTRK1, NTRK2, OSM, OSMR, PDAP1, PDGFA, PDGFB, PDGFRA, PDGFRB, PDK1, PDK2, PDK3, PDK4, PGF, PIK3AP1, PIK3C2A, PIK3C2B, PIK3C2G, PIK3C3, PIK3CA, PIK3CB, PIK3CD, PIK3CG, PIK3R1, PIK3R2, PIK3R3, PIK3R4, PIK3R5, PLAAT1, PLAAT2, PLAAT5, PPA2, PRDX6, PRL, PRLR, RAC1, RAF1, RAP1A, RAP1B, RASA1, RASA2, RASGRF1, RASGRF2, RASGRP1, RASGRP2, RASGRP3, RASGRP4, RELN, RIOX2, RRAS, RRAS2, SCUBE1, SCUBE2, SCUBE3, SFN, SGIP1, SH3GL1, SH3GL2, SH3GL3, SH3GLB1, SH3GLB2, SHC1, SHC2, SHC3, SLC12A6, SNED1, SOD2, SOS1, SOS2, SRC, SRCIN1, SRF, STMN1, SVEP1, SYK, TEK, TGFA, TGFB1, TGFB2, TGFB3, TGFBR1, TGFBR2, THBS1, TIE1, TLR2, TLR4, TMEFF1, TMEFF2, TNFRSF1A, TOB1, TOB2, TRADD, TRIL, TXNRD1, TXNRD2, VAV1, VAV3, VEGFA, VEGFB, VWCE, VWDE, XTBD1, YWHAB, YWHAE, YWHAG, YWHAH, YWHAQ, YWHAZ

Column: cells-03-00563-s001.xls-GeneExpression-PI3K; cells-03-00563-s001.xls-Sheet3-PI3K
Caption: ANPEP, SUCNR1, KLK1, TFF3, and NTS (the full names of genes are given in **Supplementary Information 1**)  Supplementary (XLS, 152 KB)  Click here for additional data file
Genes (157): AKT1, AKT2, AKT3, AKTIP, ANGPT1, ANGPT2, ANGPT4, BCL2L11, BCL6, CCNG2, CD19, CDKN1A, CDKN1B, CDKN2A, CHAD, CSF1, CSF1R, CSF3, CSF3R, CYP7A1, E2F1, EGF, EGFR, EPHA2, EPO, EPOR, ERAS, ERBB2, ERBB3, ERBB4, EREG, FASLG, FLT1, FLT4, FOS, FOSB, FOSL1, FOSL2, FOXO1, FOXO3, FOXO4, GABARAPL2, GHR, GSK3A, GSK3B, HBEGF, HGF, IFNAR1, IFNAR2, IGF1, IGF1R, IL2, IL2RA, IL2RB, IL2RG, IL3, IL3RA, IL4, IL4R, IL6, IL6R, IL7, IL7R, INS, INS-IGF2, INSR, IRS1, IRS2, JAK1, JAK2, JAK3, JUN, JUNB, JUND, KDR, KIT, KITLG, LAMA4, LAMB1, LAMB2, LAMB3, LAMB4, LAMC1, LAMC2, LAMC3, MET, MLH3, MTOR, MYC, NGFR, NRAS, NRG1, NRG2, NRG3, NRG4, OSM, OSMR, PDGFA, PDGFB, PDGFRA, PDGFRB, PDK1, PDK2, PDK3, PDK4, PGF, PIK3AP1, PIK3C2A, PIK3C2B, PIK3C2G, PIK3C3, PIK3CA, PIK3CB, PIK3CD, PIK3CG, PIK3R1, PIK3R2, PIK3R3, PIK3R4, PIK3R5, PPA2, PRDX6, PRL, PRLR, RAF1, RELN, SFN, SH3GLB1, SHC1, SHC2, SHC3, SLC12A6, SOD2, SRC, STMN1, SYK, TEK, TGFA, TGFB1, TGFB2, TGFB3, TGFBR2, THBS1, TLR2, TLR4, TXNRD1, TXNRD2, VAV1, VAV3, VEGFA, VEGFB, YWHAB, YWHAE, YWHAG, YWHAH, YWHAQ, YWHAZ

Column: cells-03-00563-s001.xls-GeneExpression-ERK
Caption: ANPEP, SUCNR1, KLK1, TFF3, and NTS (the full names of genes are given in **Supplementary Information 1**)  Supplementary (XLS, 152 KB)  Click here for additional data file
Genes (155): APOA1, APOA2, APOA4, APOA5, APOB, APOBEC1, APOBEC2, APOBEC3A, APOBEC3B, APOBEC3C, APOBEC3D, APOBEC3F, APOBEC3G, APOBEC3H, APOBEC4, APOBR, APOC1, APOC2, APOC3, APOC4, APOD, APOE, APOF, APOH, APOL1, APOL2, APOL3, APOL4, APOL5, APOL6, APOLD1, APOM, APOO, APOOL, ARAF, AREG, ATF4, BDNF, BRAF, BTC, CACNA1A, CACNA1B, CACNA1C, CACNA1D, CACNA1E, CACNA1F, CACNA1G, CACNA1H, CACNA1I, CACNA1S, CACNA2D1, CACNA2D2, CACNA2D3, CACNA2D4, CACNB1, CACNB2, CACNB3, CACNB4, CACNG1, CACNG2, CACNG3, CACNG4, CACNG5, CACNG6, CACNG7, CACNG8, CCNG2, CDKN1A, CDKN1B, CDKN2A, CYP7A1, DUSP1, DUSP2, DUSP3, DUSP4, DUSP5, DUSP6, EGF, EGFR, ELK1, ELK3, ELK4, ERAS, EREG, FASLG, FGFR1, FGFR2, FGFR3, FGFR4, FOS, GAB1, GABARAPL2, GNA12, GNG12, GPX1, GPX2, GPX3, GPX4, GPX5, GPX6, GPX7, GRB2, HBEGF, HGS, HRAS, HSPA1A, HSPA1B, HSPB1, IGF1R, INSR, IRS1, IRS2, KRAS, LRIG1, MAP2K1, MAP2K2, MAPK1, MAPK10, MAPK3, MAPK4, MAPK6, MAPK8, MAPK9, MAPT, MLH3, MOS, MRAS, MYC, NAXE, NF1, NRAS, NTF3, NTRK1, NTRK2, PRDX6, RAC1, RAF1, RAP1A, RAP1B, RASA1, RASA2, RASGRF1, RASGRF2, RASGRP1, RASGRP2, RASGRP3, RASGRP4, RRAS, RRAS2, SFN, SLC12A6, SOS1, SOS2, SRF, TNFRSF1A
